Paper: PMC5567764
Gene lists read by software from the paper's tables and supplementary files (Rummagene). Names were converted to human gene symbols, whatever the organism studied; row order is not kept.

Column: medscimonit-23-3932.nxml--Name
Caption: Primers were synthesized by Sangon Biotech (Shanghai, China). All primer sequences are provided in **Table 1**  Primers for real-time PCRMTA1ReverseERGCD34HIF-1αVEGFβ-actin
Genes (5): CD34, ERG, MTA1, SETD2, VEGFA
